Paper: PMC11570716
Gene lists read by software from the paper's tables and supplementary files (Rummagene). Names were converted to human gene symbols, whatever the organism studied; row order is not kept.

Column: mmc4.xlsx-Fst-Unnamed_4
Genes (15): ACTC1 ARNT2 ATF2 FOS FZD7 ISL1 MAFG MEF2C NFATC1 NKX2-1 PPP1R12A ROCK2 TAF1 TFAP2C XIRP2

Column: mmc4.xlsx-Gene_Symbols-Table_S3-2_All_837_genes_identified_in_the_selective_sweep_analysis
Genes (772): AARS2 ABCB11 ABCB6 ABHD13 ABHD17C ABHD18 ABI3 ABRACL ACAP2 ACP1 ACSM3 ACTC1 ACTN2 ACVR2A ADA ADARB1 ADARB2 ADCY5 AFF2 AFMID AGTR1 AHCY AK9 ALDH4A1 ALKAL2 ALYREF AMER1 AMN AMOTL1 ANKLE2 ANKZF1 APOD APPBP2 AQR ARFGEF2 ARGLU1 ARHGAP20 ARHGAP21 ARHGDIA ARHGEF10L ARHGEF26 ARHGEF7 ARHGEF9 ARID4B ARL13B ARL15 ARL16 ARMC1 ARMC2 ARNT2 ARVCF ASB12 ASCL2 ASIC4 ASPSCR1 ASTL ASTN2 ATF2 ATP5F1E ATP6V1G1 ATPAF1 ATXN7L3 AURKA B3GALNT2 B4GALT6 BARX1 BCAS3 BCL11A BCORL1 BDH1 BEND5 BHLHE23 BIN1 BIRC6 BMPR2 BRCC3 BRSK2 C1QL2 C21orf58 C21orf91 CACNA1B CACNA2D1 CARF CARNS1 CARS1 CARTPT CASS4 CASZ1 CBLN4 CCDC167 CCDC171 CCDC28A CCDC30 CCDC86 CCDC90B CCL17 CCN5 CCNB3 CCND1 CCNYL1 CD81 CDC40 CDC42BPB CDCA7 CDH2 CDKN1C CDX4 CEBPA CELA3B CENPC CENPT CEP295 CEP70 CERS6 CETN2 CFAP221 CFAP418 CHFR CHIC1 CHPF CHPF2 CHRM3 CHST9 CIMIP5 CIPC CIRSR CLEC14A CMKLR2 CMTR1 CNTNAP2 COG4 COL28A1 CPO CPT1A CRACR2B CREB1 CSE1L CSTF1 CTDP1 CTLA4 CTNNA3 CTRL CTSZ CWC15 CX3CL1 CXADR CYP27C1 CYRIA DCAF17 DCUN1D3 DDB1 DDO DDX4 DEGS2 DERL1 DEUP1 DGAT2 DGCR8 DHCR7 DHRS9 DHX36 DIO3 DISP3 DKC1 DLC1 DLEU7 DLG1 DLG2 DLGAP2 DLST DLX2 DMBX1 DNAH17 DNAJB2 DNAJC10 DNLZ DNPEP DOK5 DPH6 DPP9 DSC2 DSG1 DSG2 DTX3L DYNC1H1 DYNC1I2 E2F3 E2F4 EAPP EDC4 EDNRB EFNA5 EFNB2 EGLN3 EHMT1 EIF2AK2 EIF2B2 EIF2S2 EIPR1 ELMO3 EML1 EN1 ENDOD1 ENKUR EP400 EPB41L5 EPHA4 EPHA6 ERCC6L ERICH1 ERO1B ESF1 ESYT3 EVL EXOC3L1 EXOC3L4 EXOSC10 EYA2 F8 FAAH2 FADS1 FAIM FAM110C FAM114A1 FAM117B FAM120A FAM171B FAM76B FASTKD2 FAT3 FBRSL1 FBXO25 FBXW8 FDX1 FGF10 FGF19 FGF4 FIG4 FITM2 FLRT3 FLT1 FMN2 FMR1 FOCAD FOS FOXO3 FUNDC2 FUT8 FZD5 FZD7 FZD8 G2E3 G6PC2 GABRA5 GABRG3 GAD1 GALNT9 GCGR GCNA GDAP1L1 GDF6 GEN1 GFUS GGPS1 GIGYF2 GJD2 GLB1L GLG1 GLI3 GLOD5 GNGT2 GOLGA3 GORASP2 GOSR2 GPATCH11 GPR137B GPR139 GPR149 GPR155 GPR158 GPR39 GPR50 GPR6 GPSM1 GREB1 GREM2 GRK3 GTF2H1 GTSF1 GVQW3 GYPC HAT1 HCN4 HDAC8 HEATR1 HEATR5B HECA HGS HIKESHI HMG20A HNF4A HOXB1 HOXB4 HOXB5 HPCAL1 HPS5 HS3ST2 HS3ST4 HS6ST1 HSP90AA1 HSPA12B HSPB3 ICOS IDH1 IGF2 IGSF21 IGSF22 IKBKB INHBA INHBB INO80D INPP5D INSIG2 IQCM IRF2BP2 IRF2BPL ISL1 ITGA6 ITGAV ITGB1BP2 ITGB2 JADE1 JPH2 KCNB1 KCNF1 KCNK15 KCNQ1 KCNRG KCNS1 KCNS3 KCNV1 KCTD8 KDM2A KIAA1671 KIF26B KLF3 KLF6 KLF7 KLHDC7A KMO KPNA3 KSR2 LARP1B LBHD2 LHX6 LIG4 LINGO1 LPAR1 LPIN1 LRP2 LRRC41 LRRC45 LRRC74A LTO1 LYPD1 LYST MACROD2 MAFG MAP3K20 MARCO MASP2 MATN4 MBOAT1 MC3R MDGA1 MDH1B ME3 MED13L MEF2C MEIOC METAP1D METTL24 METTL8 MFSD8 MID2 MIMS2 MIPOL1 MISO1 MKNK1 MLH3 MLLT3 MME MOB3C MOGAT2 MOK MORN5 MPP1 MRPL12 MRPL39 MRPS30 MRRF MSGN1 MTAP MTERF3 MTMR8 MTNR1B MUC5AC MUC5B MYADML2 MYDGF MYO18B MYO3B MYT1L NADSYN1 NALF1 NCAM2 NCKAP5 NCOA3 NDUFA8 NDUFAF5 NDUFS1 NEK9 NELFCD NELL1 NEO1 NEU2 NFATC1 NGEF NHSL1 NHSL2 NIBAN2 NID1 NKX2-1 NKX2-8 NLRC5 NOC4L NONO NOP58 NOS1 NOS1AP NOTCH1 NOTUM NOVA1 NPAS3 NPB NPEPL1 NR3C2 NRIP1 NRK NRN1L NRP2 NSDHL NSF NSUN3 NSUN4 NT5C1B NTNG1 NUDT12 NUTF2 OBI1 OBSL1 OCRL OCSTAMP OGT OLA1 OLFM4 OPN3 OSBP OSBPL5 OSER1 OSR1 OTOS P2RY11 P4HB PAPOLG PARD3B PARP14 PARP9 PASD1 PAWR PAX7 PAX9 PCDH17 PCDH18 PCLO PCNT PCSK9 PCYT2 PDCL PDIA5 PDIA6 PDILT PDK1 PDPR PEAK1 PEX13 PFKP PGAM5 PGF PGRMC2 PGS1 PHACTR3 PHC2 PHF2 PHKA1 PHLDA2 PHOSPHO1 PIDD1 PIGM PIK3CB PIK3R3 PIKFYVE PIN4 PITX2 PKIG PLCB1 PLCH1 PLEKHM3 PLIN3 PLLP PLPP3 PMPCA PNPLA2 POFUT2 POMGNT1 POU4F1 PPCS PPIH PPM1D PPP1R12A PPP1R2 PPP1R27 PPP2R5C PRELID3B PREX1 PRKD1 PRMT3 PROS1 PRPF19 PRSS23 PSKH1 PSME3IP1 PTDSS1 PTGS1 PTPN4 PTPN5 PTPRJ PUS10 PXDN PXYLP1 PYCR1 R3HDML RAB3C RAD51AP2 RAD54L RADX RALB RALY RALYL RANBP1 RANBP10 RAP2B RAPGEF4 RBM18 RBM26 RBM34 RBPJL RDH14 RDX REPS1 REXO5 RFWD3 RFX2 RGS7 RIMS4 RLIM RNF128 RNF17 RNF8 RNFT2 ROBO1 ROCK2 RPLP2 RPS6KB2 RRM2 RSPRY1 RTF2 RYR2 SAAL1 SAMSN1 SBSPON SCLT1 SCN1A SCN3A SCN9A SCRN3 SDC2 SEC16A SEC22A SEC23A SEMA6B SERINC3 SESN1 SESN3 SGO2 SH3YL1 SIGLEC1 SIRT7 SKAP1 SLC10A2 SLC13A3 SLC16A2 SLC22A16 SLC25A10 SLC25A12 SLC25A21 SLC25A22 SLC2A1 SLC2A10 SLC35F5 SLC36A4 SLC66A3 SLC67A1 SLC6A5 SLC7A10 SLC7A11 SLITRK2 SLITRK4 SLX9 SMARCD3 SMC6 SMYD3 SNAPC4 SNORC SNTG2 SNX18 SNX6 SOCS3 SOX1 SP3 SP5 SP9 SPATA6 SPC25 SPEG SPRED2 SPRING1 SPRY2 SPRY3 SPRYD7 SPTSSA SPTY2D1 SSTR1 ST3GAL2 STAP1 STAU1 STEAP3 STK16 STK4 STRN STXBP1 STXBP6 SULF2 SUMO1 SYNGR2 SYT7 TAF1 TANGO2 TARDBP TBC1D1 TBC1D8B TBCE TENM1 TENM4 TESC TFAP2C TH THAP11 THNSL1 THUMPD1 TIPE1 TK1 TLK1 TLR1 TLR6 TMC6 TMED10 TMEM18 TMEM198 TMEM208 TMEM268 TMEM269 TMEM275 TMEM63C TMEM86A TMPRSS15 TNC TNFSF13B TNFSF15 TNFSF8 TNNT3 TOMM20 TOMM34 TP53RK TPCN2 TPH1 TPO TRAF3 TRIB2 TRIM13 TRIM62 TRIP4 TRMT2A TRPM5 TRPS1 TSC22D3 TSG101 TSNAXIP1 TSPAN1 TSPAN32 TSSC4 TTC21B TTC27 TTPAL TUBB1 TXLNB UBA6 UBIAD1 UBR3 UEVLD UNKL USP24 USP25 UTP14A UVRAG VAMP2 VAMP7 VAX2 VMA21 VPS37C VSNL1 VWCE WASF1 WASF3 WDR12 WDR20 WHRN WNT3 WNT9B XIRP2 XPNPEP2 XXYLT1 YBX1 ZC2HC1C ZC3H12C ZC3H15 ZDBF2 ZDHHC13 ZDHHC22 ZDHHC8 ZDHHC9 ZFPM2 ZHX2 ZIC1 ZIC4 ZMYND12 ZMYND8 ZNF185 ZNF362 ZNF423 ZNF831 ZSWIM2

Column: mmc6.xlsx-DEGs-Table_S5-1_Results_of_RNA-Seq
Genes (26): ADAMTS4 C21orf140 CD8B CEP85 CHIA DDX31 DLL3 HOPX IP6K3 JUND KLF15 METTL21C MID1IP1 MSC MYOC MYOZ2 NR4A3 PDGFB PHF19 PM20D2 PPDPFL SDC4 SDR9C7 SIK1 TRIM63 XIRP2

Column: mmc6.xlsx-KEGG-Unnamed_5
Genes (9): CD8B CHIA DLL3 IP6K3 JUND PDGFB SDC4 SDR9C7 SIK1

Column: mmc7.xlsx-Primers-Table_S6_Primers_used_in_quantitative_Real-Time_PCR
Genes (10): KLF15 METTL21C MYOC MYOZ2 NR4A3 PDGFB SDC4 SIK1 TRIM63 XIRP2
